Source: Rummagene, which extracts columns of genes from supplementary tables. Genes are given as human symbols even where the study used another organism, and not in the table's order.

Genes (10): SFN, SYK, PIK3CB, GNAI1, PLCD3, ATM, IL2RG, PLCL1, MAP2K1, CD19
Column: v1.xml-Table_2-Gene_Symbol

Paper: PMC5295648
